Gene lists read by software from the paper's tables and supplementary files (Rummagene). Names were converted to human gene symbols, whatever the organism studied; row order is not kept.

Genes (9): C9 CCL22 F2R HLA-DRB1 KRT15 LBP LTB4R ORM1 TNFRSF25
Column: v1.xml-Table_III-Unnamed_1

Paper: PMC2814071
